Gene lists read by software from the paper's tables and supplementary files (Rummagene). Names were converted to human gene symbols, whatever the organism studied; row order is not kept.

Genes (7): ACTB CD4 CLTA FBL IL2RA IL2RG TUBA1B
Column: NIHMS1541543-supplement-3.xlsx-Fig_1d_p_Values-Figure_1D-_CD4_T_Cells_-_tCTS_vs_dsDNA
Caption: used to compare relative HDR at each locus. Exact p values are available in **Supplemental Table 4**

Paper: PMC6954310
